Source: Rummagene, which extracts columns of genes from supplementary tables. Genes are given as human symbols even where the study used another organism, and not in the table's order.

Genes (5): C2 C3 C4A C5 C6
Column: IWJ-21-e14833.nxml-TABLE_1-Stage

Paper: PMC10961173
